Paper: PMC7280235
Source: Rummagene, which extracts columns of genes from supplementary tables. Genes are given as human symbols even where the study used another organism, and not in the table's order.

Column: 41420_2020_279_MOESM3_ESM.docx-0-Symbol; 41420_2020_279_MOESM2_ESM.docx-0-Symbol
Caption: The G**2**  Supplemental Table 2
Genes (78): AKT1 AMBRA1 APP ATG10 ATG12 ATG16L1 ATG16L2 ATG3 ATG4A ATG4B ATG4C ATG4D ATG5 ATG7 ATG9A ATG9B BAD BAK1 BAX BCL2 BCL2L1 BECN1 BID BNIP3 CASP3 CDKN1B CDKN2A CLN3 CTSB CTSD CTSS CXCR4 DAPK1 DRAM1 DRAM2 EIF2AK3 EIF4G1 ESR1 FADD FAS GAA GABARAP GABARAPL1 GABARAPL2 HDAC1 HDAC6 HGS HSP90AA1 HSPA8 HTT INS LAMP1 MAP1LC3A MAP1LC3B MAPK14 MAPK8 MTOR NFKB1 NPC1 PIK3C3 PIK3R4 PRKAA1 PTEN RAB24 RB1 RGS19 RPS6KB1 SNCA SQSTM1 TGFB1 TGM2 TMEM74 TNFSF10 TP53 ULK1 ULK2 UVRAG WIPI1
